Source: Rummagene, which extracts columns of genes from supplementary tables. Genes are given as human symbols even where the study used another organism, and not in the table's order.

Genes (21): NGF, PEX5, FGFR1, AGTR1, APOC3, SNCG, AR, PDGFRA, GHR, IL6, A2M, FEN1, EFEMP1, PAPPA, GH1, NR3C1, PON1, POU1F1, TGFB1, EGF, PDGFRB
Column: fmed-08-792740.nxml--Unnamed_0
Caption: analyses, abnormal expression of 24 aging-relevant genes was in relation to gastric cancer prognosis (**Table 2**)  Prognostic aging-relevant genes in gastric cancer with univariate-cox regression analysesGHRPOU1F1GH1NGFEGFPDGFRBPEX5NR3C1TGFB1APOC3ARFEN1A2MSNCGPON1IL6FGFR1PAPPAEFEMP1AGTR1PDGFRA

Genes (300): CDO1, NHSL2, CRISPLD2, ZNF521, OMD, TWIST2, SVIL, GUCY1B1, SYNE1, RGMA, C1S, COLEC12, PTPRM, C8orf88, FBLN5, ANK2, TIMP2, LSAMP, ATP2B4, HDGFL3, C1R, PDE7B, SYNM, MMRN2, SYNPO2, PLXDC2, SVEP1, SCN4B, EHD2, ITPR1, COL14A1, ARHGEF17, GUCY1A1, ABCC9, ACTA2, DIXDC1, MAP1B, PRELP, ADAMTSL3, ADAM33, PLN, SLC22A17, VSTM4, FLNA, TUBA1A, TNS2, SAMD4A, MSRB3, FGF7, KANK2, KCNMB1, NIBAN1, FILIP1L, HMCN1, DENND5A, ZNF853, SYT11, SRPX, POPDC2, COL8A1, SMOC2, TCEAL7, CHRDL1, ITIH5, CRYAB, MRGPRF, SPARCL1, FEZ1, FOXF1, MAPK10, GHR, IGFBP4, PDZD4, SYNC, ADGRD1, PHLDB2, TCF4, PTGER3, ABI3BP, MYL9, ARMCX1, ZBTB47, CPE, TUBB6, FGF2, HEG1, GLI3, RBPMS2, FERMT2, APBB1, SPEG, ARHGEF25, MAP6, ROR2, FBLN1, TGFB1I1, HSPB8, LIMS2, MFAP4, ST6GALNAC5, PHLDB1, AKAP12, FAM13C, FAT4, LGI4, PDE1A, CAND2, RERG, LAYN, ZFHX4, PDE2A, RASL12, BICC1, METTL24, AMOTL1, MYOCD, PDLIM3, GPRASP1, GJC1, ITGA9, LTBP1, ELN, EDNRA, SYDE1, SHISAL1, CCDC80, ATP8B2, QKI, IL1R1, SCN7A, MGP, SFRP1, RSPO3, CPED1, PDE3A, PDZRN4, ANGPTL1, NXPH3, CYBRD1, EML1, PDZRN3, FILIP1, CAVIN2, CRISPLD1, PYGM, ATP1B2, MPDZ, FBXL7, NRXN3, CNRIP1, PLXNA4, ITGA7, PGM5, OGN, LIX1L, ARMCX2, NFATC4, SALL2, LAMA2, MN1, CDC42EP3, DLC1, AKT3, EVC, TNS1, LHFPL6, ATP1A2, RTL5, CPXM2, SYNPO, CSDC2, ADCY5, JAM2, ADGRA2, EFEMP2, HAND2, ZNF423, EPHA3, PRKG1, CNN1, CLMP, KCNE4, CFL2, TAGLN, PRKD1, HSPB6, MYH11, JPH2, NLGN2, MXRA7, MAP1A, BHMT2, SSC5D, HSPB7, INMT, TSHZ3, FGF10, SPON1, DNAJB5, TMTC1, POPDC1, CYP1B1, RUNX1T1, FHL1, MEOX2, DCHS1, PPP1R12B, THBS4, NEGR1, COL8A2, RHOJ, TMEM35A, TMOD1, RCAN2, C14orf132, ISM1, SH3RF3, A2M, FBN1, NPR1, ECM2, CNTNAP1, EMILIN1, BOC, FGFR1, COL6A2, KCNMA1, PRICKLE2, MCC, FBXL22, DZIP1, LGI2, PTGIS, CLIC4, GAS7, RBMS3, BNC2, RNF150, PLSCR4, CACNA1H, DAAM2, OLFML1, MYLK, KCNJ8, NACAD, NRP2, RAI2, NDN, FAM124A, CAVIN1, SGCD, TMEM47, FXYD6, MAMDC2, PODN, HEYL, GYPC, ZCCHC24, JAM3, NFASC, CSRP1, PKD2, KIRREL1, STON1, WWTR1, MRAS, PALLD, FLNC, GRIK5, DCN, CALD1, CACNA1C, FSTL1, DACT3, RASSF8, TNXB, SLIT2, CLIP3, RECK, AOC3, S1PR3, ADAMTS10, LMOD1, GNAO1, RAB23, DDR2, ZFPM2, EFS, FOXP2, MCAM, TTC28, LRRN4CL, LAMA4, ZEB1, DCLK2, SORBS1, SLIT3, SETBP1, DPYSL3, IRAG1
Column: Table_3.XLSX-Sheet1-RTL8B
Caption: genes in accordance with the criteria of module membership >0.8 and gene significance >0.5 (**Supplementary Table 3**)  The list of 312 genes in the brown module  Click here for additional data file

Genes (306): GSR, CDK7, SDHC, ZMPSTE24, EP300, HOXC4, PYCR1, TP53, GHR, CDKN1A, CREBBP, WRN, PDGFRA, PLCG2, FGF21, GHRHR, ADCY5, AIFM1, UCP2, IKBKB, ESR1, AKT1, HOXB7, MED1, GSK3B, MTOR, HSF1, HESX1, LMNA, PMCH, IGFBP2, PARP1, EGFR, TOP2A, GSTP1, HSPD1, TERT, ERCC3, BCL2, APOC3, FOXM1, GDF11, PIK3CB, HMGB1, PPP1CA, FOXO1, CETP, NGFR, ATM, MAPK8, S100B, GCLM, PIK3CA, GSS, SPRTN, HSPA8, PAPPA, CTF1, FOXO3, HRAS, PML, SNCG, UBB, PLAU, HELLS, NGF, IGF1, LEP, PTPN11, EMD, STAT3, UBE2I, PDPK1, PTPN1, TP53BP1, CSNK1E, RET, TRAP1, PCK1, TGFB1, ARHGAP1, APP, SSTR3, STAT5A, ERCC4, TP73, HTT, EPOR, MXI1, BAK1, LRP2, HSPA9, ERCC5, NR3C1, IRS2, TERF2, GCLC, TOP2B, SIRT7, HSPA1B, SQSTM1, TPP2, SIRT1, EGR1, MAP3K5, CISD2, MIF, GPX1, NBN, MAPK9, SUN1, HDAC3, MSRA, EPS8, MT1E, MAPK3, PPARA, NFE2L1, MT-CO1, DGAT1, SIN3A, AGPAT2, TOP3B, UCP3, PPARG, FAS, JAK2, ERCC2, XRCC6, PROP1, EEF1E1, TXN, RAD51, PRKDC, SLC13A1, CREB1, POLB, PRKCD, CLOCK, XPA, KCNA3, NCOR1, TP63, SOD1, CDK1, BRCA1, ERBB2, STK11, NFE2L2, FOS, FGFR1, EGF, KL, TFDP1, IRS1, CLU, NRG1, PTK2, COQ7, GRB2, FOXO4, EIF5A2, CDKN2A, MLH1, BUB3, FGF23, SOCS2, CACNA1A, MXD1, SOD2, IL7R, GH1, GRN, PON1, PSEN1, PPM1D, HSP90AA1, BMAL1, XRCC5, MAX, GSTA4, HTRA2, GPX4, SIRT3, E2F1, C1QA, IL2, EEF2, RB1, POU1F1, TBP, BLM, CTNNB1, APTX, DBN1, BAX, ELN, RELA, RAE1, IGF1R, TRPV1, PCMT1, VEGFA, AGTR1, CNR1, NCOR2, ERCC8, IGF2, CDC42, LMNB1, YWHAZ, HSPA1A, RAD52, POLG, PTEN, RGN, HIC1, RICTOR, TOP1, CDKN2B, PDGFRB, STAT5B, SUMO1, GHRH, MAPK14, A2M, IL6, H2AX, BMI1, PIN1, BRCA2, DLL3, PTK2B, BSCL2, HMGB2, PRKCA, APOE, NFKB2, FEN1, CCN2, CAT, ATP5PO, SERPINE1, SP1, ATF2, CCNA2, CEBPB, SST, EEF1A1, IGFBP3, INS, TAF1, CHEK2, HDAC2, PEX5, UCP1, BUB1B, JUN, STUB1, HBP1, AR, PCNA, IL7, ATR, RPA1, LEPR, DDIT3, HIF1A, POLD1, TNF, UCHL1, MDM2, TCF3, ERCC1, MYC, NFKB1, IL2RG, APEX1, PPARGC1A, PTGS2, HDAC1, SHC1, NOG, ABL1, SIRT6, POLA1, BDNF, NFKBIA, IFNB1, EFEMP1, JUND, PDGFB, INSR, MAPT, PRDX1, PIK3R1, TERF1, ERCC6, GTF2H2, VCP, GSK3A, TFAP2A, NUDT1, CEBPA, FLT1, RECQL4
Column: Table_2.XLSX-Sheet1-Symbol
Caption: dataset was transformed into transcripts per kilobase million (TPMs). In total, 307 aging-relevant genes (**Supplementary Table 2**)  The list of aging-relevant genes  Click here for additional data file

Paper: PMC8843835
